Paper: PMC3102668 (part 5 of 7)
Source: Rummagene, which extracts columns of genes from supplementary tables. Genes are given as human symbols even where the study used another organism, and not in the table's order.

Column: pone.0019774.s015.xls-Landrace-postnatal-human_Gene
Caption: which 19 were related to muscle development and divided into several categories (Figure S11, **Table S3**)  STC (Series Test of Cluster) analysis of DE genes. (XLS)  Click here for additional data file
Genes (1830): TPM2, VPS28, PLIN2, TRMT2A, CPSF7, TM2D3, HNRNPH3, NAGA, ZNF76, GOT1, KIFBP, CAMK2D, CDC42BPB, HDLBP, UGP2, RHOB, UAP1, PDGFRB, C2CD5, GLS, BAG1, EGF, PPID, FOS, ABI1, SUPV3L1, NPTN, TRPC4AP, TAB1, NOL7, CDIP1, H1-0, ST3GAL4, PRKAR1A, COPZ1, PFKM, IPO11, TCEA1, ATP2A2, GPR157, STX5, CCDC8, TUBA4A, MED28, ACADM, ASNS, CMPK1, COL14A1, EIF4A3, CD164, HR, C1QBP, UBL7, PTER, HSPB7, SLC30A6, C1QA, PPP6C, UQCC1, SLN, TXNL4A, CIAO3, RRAGD, SLC29A1, MLF1, PFKL, MTHFS, MRPL30, JKAMP, GFER, UBE2J2, SEC24C, CRIP2, DNAJC17, LSG1, TP53, CCT5, ERGIC1, MPHOSPH8, PSMD4, JMJD6, SOD2, MORF4L2, GADD45A, SLC35B2, CORO1C, PRRX1, ZNF639, TMEM63B, UBAP1, TSLIG1, DNTTIP1, CHRAC1, BDH2, TENT2, ANKRD10, CHST10, SELENBP1, PCGF3, PYCR3, SLC38A4, CENPB, CLYBL, PRPF38B, ARPC3, TAPBP, MRPL48, MRPS16, SPATS2L, ADNP, TGFB2, NELFCD, GALE, ATP5MC2, CLEC7A, MMP2, GPD1L, RNF31, DENND4B, FCGRT, FMO1, PKP1, PTGES3, EIF2A, PI4KA, TXN2, DLST, DPH5, CAPZA2, EIF3E, MEF2C, PHYHIPL, SNX17, AGBL3, RAB5C, MRPL42, CMTM3, KGD4, MEF2D, COX17, TXNIP, PAF1, SRP68, PABPC4, LARP4B, HSPB1, TPM3, LRRC39, ACAD9, TM9SF3, PDLIM1, CBX5, HSPA14, TBC1D1, SCARB1, DMAC1, RAMP1, CD36, SGCE, MPZ, APOO, RTN4, MFAP1, RCCD1, NDST2, ETS2, MLYCD, CYB5A, PICALM, SORD, COA3, SPCS2, HADH, WDR43, UROD, JPT1, THY1, SELENOK, FNTA, RAB10, BCL2L14, LDHA, MRM2, ING2, TTN, GIN1, MCL1, NSD1, STARD7, RTF1, ST8SIA4, PARP14, FABP3, KIAA0232, CCT3, CHMP1B, TOMM70, SF3B1, TGFB1, TBCC, GRN, LMNA, MPC1, MRPL35, SGPL1, CLPTM1L, SNRPD1, PSMD8, SLC71A1, MTAP, SYNCRIP, VPS26B, SNRPG, ECI2, TMEM123, FITM1, ALYREF, SEC13, SLC38A2, EP300, BTG1, MBP, ADPRS, GDI1, SRPRA, MCM8, HNRNPDL, RRS1, ACOT8, LETMD1, HSPH1, ADRA2C, DUSP29, THUMPD1, WDR26, RIDA, VCL, CYP27A1, MRPL12, TRAK1, USP7, GNL3L, MTHFD2, ITGB1, TMEM8B, ATP6V1B2, CDC42BPA, DKC1, MRPS35, IDH3B, RBFA, DUSP1, SMC3, SNX6, FRRS1, PAN2, DLD, KCNAB1, GPX1, GTF2I, PEPD, TRMT6, UTP14A, ARHGDIB, MYH7, CBX1, KDR, MESD, GPN3, FOXK2, TSPAN7, ECSIT, DDR1, PDK1, HDGF, CCDC107, TMEM100, ASB2, ESRP1, UBAC1, PLCD4, ABCF2, ABCB6, HYPK, NAA20, MRPS2, IMP3, CEBPD, RNASEK, ATF6, IGFBP6, GOLPH3, SLC39A7, DAP3, ACAD8, GBP4, MAP1LC3A, CLN3, FAM53C, ELP4, BLOC1S1, GALT, MYF6, CRYAB, ABHD16A, ATG4D, TMPRSS11F, ZC3H10, POLR1G, OGDH, HMGN2, EMC3, GNAS, SEH1L, CPSF1, FDFT1, TRMT1, HSF2, RAP1A, GABARAPL1, NOP14, PPARGC1A, U2AF1, CNN2, PFDN5, BPNT1, ATAD1, CCNG1, RPSA, RPL36, SP1, NEB, GDE1, NDUFS2, PLEKHO2, CCN1, PSMD12, OSBPL2, NFKBIL1, CAV1, TMEM184C, HSD11B1, DAP, ZNF770, NFKBIB, CHMP5, H3-3B, NCOA2, CALCOCO2, TLE5, PKM, CLU, TMX1, ARPC1B, CASQ2, RNPC3, KHDC4, TCEAL8, RBM24, AGPAT2, UBE2G1, CSRP1, PCCB, TGFBI, VAMP7, CBR4, WDR77, CACNA2D1, VWF, ERP44, SLC25A12, PGAM2, PACSIN2, FAAH, ARF6, PDHB, PLA2G12A, ANXA11, SWSAP1, LXN, NMNAT1, C14orf119, ZNHIT1, SNX5, NAA38, THAP7, PRDX5, BUD23, TNFRSF13B, ANXA2, CPT1B, MAPRE1, CCPG1, ITGB1BP2, IL13RA1, PSMG4, G3BP2, FKBP5, CS, FEZ2, RUSC2, IFRD1, XPO5, CRAT, MSS51, ACADL, SS18L2, ZFP36L1, ACADS, ITM2B, PEA15, SHMT2, SARAF, NOL10, SLC2A4, UTP11, HMG20A, SLC7A1, SRSF2, HAPSTR1, RAB21, NDUFB7, DBT, WDR55, GET3, SMARCA2, C1orf21, COX4I1, STX16, SON, FGFR1OP2, ATP5F1B, SLC2A4RG, WIPI1, TNFRSF12A, WWP1, ACTR6, RPF2, RPS10, CLDND1, PAGR1, PES1, LMCD1, RRP36, RPF1, SELENOP, DARS1, TRIP11, THOP1, ANAPC7, PDLIM5, OGT, HSP90AB1, TBC1D12, AK1, COMMD3, GNB2, TNNI2, MED24, BAG2, USP2, N4BP1, MAFB, CCAR1, MRTO4, WDR46, FERMT2, RPUSD1, FBXO31, CAPN10, ITGA9, PDRG1, PI16, UNC5CL, PTH, COX7B, KPTN, HMGN4, MTX2, PTDSS1, MGRN1, COPS4, TRA2A, ANAPC15, NCKIPSD, PTGES2, AQP1, NXT1, VAT1, ARHGAP35, GNB1, ACIN1, ABCF1, HMCES, MYOZ3, CRELD1, ANAPC13, RACK1, EDC4, GPS2, HSPB2, YWHAE, VLDLR, CRBN, MYOZ1, SAT1, COQ8A, UBE3A, BLZF1, BOP1, UBE2D1, ZNF207, ARG2, PFDN1, MRPL13, PGM3, MPP1, SCAMP1, TMEM44, BTG2, SAFB2, SERP1, HAUS3, MAZ, ARL6IP5, F11R, NDUFC2, DXO, NDUFAF5, SELENOW, IFIT1B, TMEM50B, PACSIN3, VCAM1, C10orf88, FARSB, DCAF5, RYR1, COPS5, IDH3A, PLA2G7, HSBP1, PTGR2, CBX3, TLK1, COPS7A, RAB5IF, HIF1A, CUL2, PABPC1, TAX1BP1, SLC25A6, ARFIP1, PLAGL1, PCMTD1, RSRC1, CRKL, DHX15, HSF1, PIP4K2A, NHERF2, PFDN4, CNN1, GYG1, DCN, SGCD, RUVBL2, THAP11, NOC4L, DES, RSL1D1, LMAN2L, NOB1, TOB1, PCID2, COPS6, TEAD1, VAPB, MCM6, IQSEC1, DECR2, CD320, FHL3, GMNN, HIGD2A, RPS6KA3, DCAF10, SMN1, HDAC7, RELA, PAPOLA, ACYP1, CACNG1, USP18, ERH, G3BP1, TIMM17A, LIPE, TRAP1, SEC22B, ZNF22, CXCL13, ASPH, ESD, SCD, PAPSS1, HMGCL, RIOK2, RAB18, FH, MSRB1, PARN, NT5E, HINT2, LSM6, NUP133, SERPING1, CCDC51, NDUFB6, LDHB, JCHAIN, SLC1A5, PPP2R1A, PLCL2, SMYD2, SWI5, HIPK1, SLC25A4, TXNDC15, HADHA, RIOK3, IPO4, PLIN5, PRKAG3, CA14, HAPLN3, SLC35A1, APP, BKGD, TSR2, GBF1, EXOC3, MRPL11, PER1, NNT, SF3B4, PYGM, ITPRID2, RUVBL1, RABEP1, HSDL2, RNF8, ACOT13, METTL23, METTL1, RPIA, GRPEL1, CCT4, BCAS2, ABHD4, LONP2, CXCL10, MRS2, PFDN6, LAP3, IMPACT, WDR45, PDLIM7, MARVELD1, FBXW4, PRPF31, DNAJC5, GMPR, KLHL31, SBDS, DSTN, TRAPPC1, CD83, ARF4, TARS2, UNC45A, KIAA1191, DNAJC19, EIF4H, NDUFAF6, SLC35A4, NSFL1C, HSPA4, ARHGAP6, LEPROT, GORASP2, SENP2, PDCD6IP, PSMB7, SETDB1, IFIT2, ARHGAP29, RALB, GPX3, STAT3, ANO6, ABCF3, MMS19, ALDH6A1, CALM1, P2RY1, PPP2CB, SRSF3, RABGGTB, SETD2, WDR13, PIK3C3, ZNF219, KYAT3, RNF114, GPX4, PDIA4, ADAMTS20, ANGPTL4, CCL2, ABRA, DNAJC14, EPAS1, ETV5, MSRB3, ACSL4, MRPS5, PRELID1, TMED7, EZR, STIP1, NDUFB9, DENND6A, COL21A1, ENO3, LRRC57, ATP6AP2, MX1, MYOZ2, CUL4A, HDDC3, ATP1B1, NUDCD2, HMGCS1, FIS1, DZIP1, UBE2F, RANBP9, MRPS6, GMPR2, MAPK6, SLC25A38, HECTD1, EDEM1, PDCD2, ALKBH5, ARGLU1, SIRT2, TIMM8A, NPEPPS, PPIL4, ERGIC2, HSP90B1, CKM, TSPYL1, DAD1, FAHD2A, MRPL2, SYNE2, NDUFA10, GADD45G, TNFSF13, PRKCH, GTF2A2, PLK3, OAZ1, SNX14, APH1A, DNASE1L1, GPKOW, DDX21, RCOR1, UBLCP1, MPHOSPH10, GYS1, EIF4ENIF1, ABHD11, ARAF, PBX2, C11orf58, ATP11A, LUC7L3, ERMARD, NSMCE4A, IL3RA, TIMCC, TNNT3, PUM3, PDLIM3, ALAS1, EIF3I, NCOR2, WDR3, TMEM128, RAMP2, PSMB5, COQ9, MIA2, EPHX1, ATP5F1A, LIMS2, TMEM59, AKIRIN2, SDHA, DMAC2L, HNRNPC, NDUFAB1, ZNF672, TYK2, BTAF1, TMEM222, PRIM1, SELENON, SEC23A, ERP29, PTPN23, MRPL45, PDE4A, PTPA, ACAT1, MFF, NAE1, FXR1, USP37, KDELR1, PSMA4, RWDD1, MAP1LC3B, SLC16A1, CAPZB, TSFM, TMEM219, CUEDC1, HSP90AA1, PFDN2, MAN2A2, ALDH9A1, TNXB, PHGDH, NUP188, RNF139, LMO4, APEH, ARIH2, PDCD5, SLC7A8, SH3KBP1, IKBKG, ITGA2B, BICC1, GAMT, WASHC3, PPIL1, PAFAH1B1, TRAPPC2, CAV2, TPD52, ARF5, USP14, MRPL1, AKR1B1, LRRC75B, CCNY, CNOT7, ANXA1, BLMH, IDH3G, CFB, MGAT1, HMOX2, RAD52, DCTN6, CRTC2, DNAJB11, NMT1, TMEM87A, MTFP1, KAT7, ZC3H14, PTGS1, PPP3CC, VARS2, CTSC, FAM3A, GLUL, GRK2, PDE6D, DYM, RHOC, TNKS2, TPRG1L, WLS, DESI2, GRHPR, ACAD10, CRYZL1, SLU7, TM9SF1, CETN2, BRD2, GATC, TXNL1, SCFD1, SLC25A30, LSM2, RPS20, PTP4A3, PDS5B, OSBPL6, RABAC1, FAM234B, EXOSC1, ITGA5, MTPAP, NDUFS1, LAMTOR4, RRAGB, TOX, SLC25A5, ACTN2, DIPK1A, NKIRAS1, NRAP, FLNC, COA5, MATR3, MTMR14, RGS5, TRIAP1, TRPC3, TMEM106C, CHAC1, USP30, CTNNA1, NFATC3, SEC62, PDPK1, TXNDC9, FCHSD2, VKORC1, WWP2, METAP1D, LAMP1, PRRC2A, MRPS14, DERL1, ACACB, CLOCK, COX15, FAN1, HSD17B12, PEX3, STAT1, ACVR1, NUTF2, PTPN21, TMBIM6, NCSTN, GAR1, FIG4, PTPN1, EEF1AKMT1, PPP2CA, TYROBP, TMED5, TIPIN, GTPBP2, SPIN1, PBX3, TM9SF4, PGRMC2, CREBZF, CDC34, CCT7, ITIH5, CAPNS1, RPLP0, VTA1, CDC25B, SLC16A3, MYL2, FBXL4, UTP18, TXN, PCBP1, TMEM127, SSBP4, GDI2, RAD23A, CD47, ALDOA, NME1-NME2, PKIA, EXOSC3, PEMT, CHKB, ECI1, HPRT1, SRF, ATXN10, TMEM203, SFT2D1, SNTA1, EIF1AX, MYBPH, GPHRA, UBE2E2, ELOC, CCDC90B, ETFA, WDR20, ATF4, FOXO1, BCL9, PCYT1B, TBK1, WDTC1, IRF9, ATP1A2, THBS3, SERPINB1, CIBAR1, THRA, EMC9, PRPF4, SLC25A39, ATP6V1E1, FST, ABHD12, UNC50, DCAF6, USP5, ISG15, PSME2, CNOT11, FYCO1, YWHAZ, MTG1, TMEM179B, BCOR, NUP37, GCLM, ANXA4, INHA, RAD21, SRSF1, EIPR1, GUCD1, EIF4G1, MAFG, CUTC, CFL2, CCNC, SUCLG1, CLCC1, TNS2, HSPA13, SIX1, HJV, DDX47, MRPL43, IFI44, MIS12, PGAP4, PSMC1, ZNF280D, PTX3, TMEM126B, RB1CC1, PSMC5, HSPA1A, KDM1A, SSB, MAN1B1, SERPINH1, RNF10, SHC1, PGD, DLL4, GSR, WIPI2, SLC25A46, MAGOH, UCP3, NPEPL1, MARCKS, PRKD1, TATDN1, ISCA2, TBC1D7, ERN2, ANKRD1, ZFAND5, SPRY2, MMP11, PSMA6, SMC5, IVNS1ABP, UBE2D4, CSNK1G2, SYPL1, APOE, YY1, STX12, HLA-DRA, TRPM7, MTARC2, SERPINF1, UIMC1, TRIP12, SEC61A1, HYAL2, PNPLA2, RXRG, MRPL54, IFIT3, OLFML3, CD34, UCHL1, PITX3, BMS1, CDC42SE2, GZF1, ALG10B, ASXL1, COQ10A, MCTS1, GNL3, FKBP9, YIF1A, GPT, DCUN1D1, MED7, MYL1, PRKAG2, IRF1, CITED2, MLEC, AKT1S1, SMAD4, CPSF3, ZNF7, RILP, EAPP, RAB14, DAG1, TAF5, RARS1, NBR1, NTPCR, CDK4, BCKDHA, PPM1M, TSEN15, EIF3M, SPTSSA, NISCH, RPUSD3, CLIC5, ESYT2, SLC25A43, SPRY1, AZIN1, CEBPG, HSF4, IBA57, TAMM41, PSMD2, PNRC1, CMC2, RRN3, MAPKAP1, SPTAN1, NUDT14, DDX49, IBTK, GOLGA3, SPARC, HADHB, ASB11, FGL2, COMTD1, ATP6V1H, COL5A2, ACOT1, TFEB, ARHGEF11, GPHN, AURKAIP1, AKAP12, NOP53, ATOSA, PEX19, B3GNT4, JUN, STX7, NDUFV2, CSNK1E, ZNF154, TMEM167B, UQCC4, FOXRED1, MRPL46, CAPN3, MAP4, OAS1, PLAAT1, C1orf174, TOP1, TMED2, FUT1, GPI, HDAC2, AK2, PREB, VAMP8, RBM17, SEC31B, UBA5, ELP2, XBP1, APOOL, FHL1, SCAND1, LAMTOR3, SF3B2, CPSF2, CDC42EP1, MYL11, ZNF644, PPP1R3B, DPH3, RPL27A, RPL35A, PA2G4, GANAB, PGRMC1, ZFTRAF1, ALKBH7, TAF11, BAG3, PSMB4, TOX4, OPTN, RCN2, PLAU, DNTTIP2, ADSS1, CDKN1B, FUNDC2, TMEM131, DDX27, FASN, CD81, TRIM5, TPI1, DDX6, HMGB2, CTSZ, COPS8, FNDC3B, MTA3, M6PR, RSL24D1, FHOD1, AIFM1, THTPA, PRMT7, COX7C, ATP5IF1, N4BP2L2, BMPR1A, CAVIN4, TCEA3, SPRYD7, DDX20, PSMC3, UBE2W, GNPDA2, PSMD10, TMEM140, CDH5, DDA1, SNTB1, VPS72, CLIP1, LY6E, AKR1C1, VPS37A, PRPF3, PREP, NUP88, CNIH4, PRMT5, GSTZ1, PRELID3B, DDIT4, KAT6B, MTMR6, CDK8, HMGB1, RTN4IP1, ZDHHC9, PJA1, FUCA2, ZW10, TRNT1, PRKAA2, PRPF8, PXDN, MAP2K2, ESF1, HNRNPK, ADCK5, MAPK3, SIAH2, FZD4, CDC42EP2, DIS3L, POSTN, MRPS7, HYI, CERS2, UCHL3, CD9, ELL3, CCDC85B, NDN, NDUFS8, PRDX6, NPR1, IFT122, WDR70, ACOT9, CAB39, RFC4, ATP6V1G1, EDC3, DNAJC15, CXCL12, COL6A1, C4orf46, ADA, TRAFD1, RSAD2, SEMA6C, TNNI1, CDK10, UNC45B, SAMHD1, CDC37L1, MAPK1, SETX, AOC3, RAB1A, IGSF1, NIPBL, RRAGA, KLHDC3, PHKA1, HIRA, UBA3, PLVAP, SFXN4, SBNO1, MLX, RCSD1, SART3, AP2S1, TBCB, UQCRFS1, AUP1, NET1, DDX55, POLR2H, HSPB6, DDOST, CD74, TMEM168, NSF, UFM1, FSD2, VBP1, VIPAS39, OXCT1, ATP5PO, MEX3C, CAT, NEO1, MRPL52, GSTO1, ECD, MUSTN1, MYOM1, CD99, P4HA1, PLXNB1, C6orf62, COQ5, DHDH, RAB8B, SMDT1, KCTD2, OCA2, ASAP1, RCHY1, CNOT10, ALDH18A1, COPS3, AFF3, AHCY, MRPL33, SMIM29, CCNI, CDKN2C, ETFB, TTC14, EIF4EBP1, KEAP1, GOLGA4, ACLY, CLEC3B, ITIH4, STARD10, CCDC124, FILIP1L, IFIH1, UPRT, STAT5B, DHRS7, POLR3GL, CA3, PPA1, ADI1, GGNBP2, RNF25, WRNIP1, HLA-DQA1, COX16, TIMM44, RXRB, NAPA, VARS1, ECH1, YIF1B, RNF130, INPP5A, NDUFS4, BABAM2, LONP1, TBC1D10B, DECR1, AMPD1, PIGK, RPL14, CRK, SREBF1, IDE, CFDP1, PSMA5, SLPI, FKBP4, EWSR1, H4C13, PDK2, DEK, VPS35L, CAMK2G, OXNAD1, RFX7, CTSA, NOTCH4, GCHFR, PIGC, SLC33A2, VMA21, CTSB, LDB1, PRPF40A, OXSR1, CFH, SMTNL2, VDAC3, CRYZ, SKIC8, MYO18B, DNAJC24, MRPL53, SETD3, ATP6AP1, NDUFA5, PSMA2, FSTL4, PARP6, POLDIP2, ZNF134, CDC123, HSPA5, RBM8A, TERF2IP, SPTBN1, MAT2A, MB, DNAJA4, ADIPOR2, PPP3CA, MFSD8, IFT25, PSMF1, NID2, PITPNA, TSC22D2, SUDS3, GLO1, BIN1, ATG5, GHR, RETREG2, PAK1IP1, JAK1, ANK3, ARSA, POLG, PDXK, TAP1, THNSL2, FEM1C, HERC2, RNPS1, TMEM98, TMED4, MAP7D1, MGP, LIAS, PHB2, HSPA6, CHSY1, RCL1, AARSD1, IREB2, CCDC62, IER3IP1, LYPLA1, TDP2, CHCHD10, PNPO, UBE2D3, POLR1D, HSPE1, ASB13, FCGR3B, HP1BP3, RUFY1, RIGI, CDK5RAP1, UBXN4, HAX1, LIN52, LGALS3BP, RELCH, CLCN3, SUOX, KLHL22, RPN1, NFYC, FKBP7, NDRG2, ZNF462, NSMAF, BUB3, NUB1, NR4A3, PSMG2, QRSL1, ISCU, H2AJ, ANGPTL1, SLC37A4, EIF1B, BCS1L, DNAJB5, PCK2, MYH2, NTAQ1, MRPS27, MTX1, QDPR, ASPSCR1, MIPEP, SGPP1, DNAJB6, SRL, PLN, METTL3, EIF3A, TMED10, ABCG2, TSC22D1, CKMT2, COG8, TRIM45, AK3, SEC11C, STRADB, HOMER2, ACY1, TGIF1, NMD3, PINK1, SMPX, SDHD, ENG, MRPL32, RPP30, BCL3, KLHL7, SAP30, CLASP1, PPP1R3C, NTN1, EPB41, STRAP, HDGFL3, LUM, CXCL2, GPD1, RBM10, CLK1, ANXA7, TPT1, ZFYVE27, MALSU1, NONO, KDELR3, EIF4G2, YWHAH, CMBL, CAND1, EIF4B, MAPRE3, SNX3, YIPF4, PPM1A, SECISBP2, MOB4, CAST, NTAN1, NDUFV1, SNRPC, MAGED1, URB2, POLR3A, ADSL, PLGRKT, ELMO2, HRAS, NUDC, PGK1, TRAM1, UBE2Z, RNF144B, PSMD11, ZRANB2, ZNF217, XIRP2, DDO, DCAF13, TNFRSF1B, FECH, CIPC, PXDC1, RDX, TENT5A, POLE3, DPCD, USP24, C15orf61, DAZAP2, GNPAT, FANCG, MAPK8IP1, SSU72, LGTN, SNUPN, SAR1B, ATMIN, NIFK, TPMT, IRF2BP1, ATM, AXL, SERHL2, GUSB, MTUS2, NDUFAF1, NTMT2, PPIL2, USF2, ASCC3, FHOD3, RDH11, RAE1, SLC19A2, HNRNPUL1, OGN, RNF149, DUSP26, DNAJB9, CUEDC2, GOT2, KAT5, B4GALT1, ZDHHC8, REXO2, HACD1, TRAPPC9, PEBP1, VDAC1, MIMS2, SIK2, UBE2L3, MTCH1, ACO2, TAF12, WDR83OS, CCSER2, MRPL17, MYH7B, POMGNT1, INKA2, GPS1, PAIP1, FBL, MAP4K4, DNAJB12, NUP50, TIMM13, PGP, IRF7, CNOT2, PDCD11, MTCH2, APOBEC2, NUP85, EIF2B1, HSD17B4, ARL2BP, CCT6A, BTBD3, MLLT3, IARS2, TMEM70, TLN2, CTNNBL1, HSPB3, USH1C, PPP1CB, EIF2S2, PNISR, NAP1L1, RNF207, GRSF1, CD53, FKBP8, LRPPRC, PRKACA, MRPL22, NFS1, MAF1, DDX1, MRPS9, S100A11, C1GALT1C1, NUDT8, CASQ1, UBA2, OTUB1, TMEM208, TNNT1, CLK4, RBM34, H2AZ1, POLH, NECTIN2, PAN3, PRKRA, GTPBP3, PPP2R1B, UBXN7, FBRSL1, FADS3, INTS11, PTH1R, TADA2A, MTRF1, MED12, CASP3, NCOA6, PANK2, COQ10B, PNO1, RAD23B, IFNGR2, COASY, HSPB8, LCMT1, P3H4, ORMDL1, SERINC2, THBS1, DDB2, CD163, MLF2, SMG5, CDKN1A, SLC22A16, BIVM, PDSS2, FASTKD4, HOPX

Column: pone.0019774.s015.xls-Landrace-prenatal-human_Gene
Genes (1641): TMEM70, PA2G4, SPART, CDC23, CAND1, MPC1, ZNF451, SLC2A1, GAS2, DNAJB6, HLA-DRA, NEO1, GSR, COPS7A, MSN, C14orf119, EXOSC5, NOP14, TNNT3, RABAC1, HMGB1, ATP5MC2, ANGPTL6, PSMB4, RABEP1, HEBP2, TPGS2, KDELR1, UBAC1, ANGPT1, PGRMC2, SNX6, SEC62, TMEM87A, GNAS, COPS6, TNRC6A, RPS20, SPTAN1, HERC1, ARFGEF1, SERINC2, IFNGR1, EIF4A3, ASB11, COX17, CTNNBL1, DLD, CMTM3, AP2S1, TWIST2, ROR2, ACTR2, BUB3, VSTM2L, ATOSA, CDH5, ADAMTS20, ECI1, RAB13, UNC45A, SEC11A, NPTN, MTAP, OLFM1, B3GNT5, ZRANB1, TNXB, DGCR8, HADHB, CCNA2, RPF2, ETV5, GJC1, SBDS, TMEM167B, CKMT2, ELOF1, RRAGA, HAPLN3, DUSP26, INKA2, GNB1, ADSS1, PNRC1, AUP1, DUSP29, MAP7D1, LPIN2, RSL24D1, SMG5, KDELR3, RNF10, KCNA5, RAB22A, RALGAPB, VIPAS39, ADPGK, MAP3K20, GRPEL1, HAPLN1, LRRK2, KIT, TATDN1, NISCH, MYOG, MAP1LC3A, PTN, CD55, THY1, MAP4, POC1A, PPIL4, HMGCS1, CETN2, DHX32, ATIC, MAPK3, PDLIM1, MED23, LDB1, PIGC, SNX5, GLB1, LEF1, ARHGAP35, ZNF22, SLBP, STXBP1, TSR2, ZRANB2, GAR1, FKBP5, PTPRG, MYOZ3, SLTM, KHDC4, ARF6, RUVBL1, THBS3, SNX14, PSMC1, SREBF1, CDK8, ABRACL, PCLAF, GPD1L, TNKS2, PAPSS1, CHST10, AKR1B1, KAT7, ADI1, ACOT13, MCM6, CRYZ, CSNK1A1, HOMER2, FSCN1, BECN1, PLAGL1, UBA2, SPNS1, GFOD2, GNAI3, SLC11A2, DAG1, ZNF142, CLPTM1L, UAP1, HCFC1, GALT, ZNF134, TMX1, SAFB2, LMNA, H1-0, MTCH1, ATP5PO, SLC37A4, PSMB5, ADAMTS7, GJA4, SPRY1, VSTM4, ZC3H7A, CD24, MYF6, PLD3, CTSB, CHMP1B, PSD, BAG1, ASF1B, CDC34, SRSF2, OSR2, FANCG, MYOD1, ATP6V1E1, CD74, GLIPR2, RAB5C, OXR1, FOXK2, ANO6, PSME1, SAMHD1, SGMS1, EXOSC7, DDX39A, HAPSTR1, SMC3, HDGFL3, SAV1, BABAM2, MEF2D, DPH3, IFT25, XYLT1, CASP3, RPIA, SLC25A43, AKIRIN2, DDAH2, GPN3, IER3IP1, NFKB1, ATG4A, APOBEC2, BNC2, CHST14, WDR83OS, ABI1, KDM1A, ANKRD10, PPP1R3B, PRSS35, TAMM41, NDUFS1, MYOZ2, PRRX1, SEC22B, SNRPG, ZNF143, SCAMP1, ATXN10, CLCC1, PDCD5, TSPAN1, LPAR6, CPSF7, NR2F2, POSTN, CENPF, LARP4B, MICAL1, COL14A1, FEN1, SERPINE2, PEX11B, CNN2, ZNF618, SERPINF1, CCT5, SLC31A2, MAGOHB, KAT6B, WDR13, TCEAL8, IBTK, CPA1, VCL, PPIC, MSMO1, FEZ2, PRKACA, MYLIP, TSEN15, COQ10A, ZC3H11A, POLR3B, TNNI2, LSM2, RAD21, ITM2C, POMGNT1, PIAS3, R3HDM2, RACGAP1, UBE2D3, EIF4ENIF1, SRF, SETDB1, RAB1A, LAP3, TMED5, GOT2, DNAJB11, COX7C, UBE2E2, ACYP1, VKORC1, NIPSNAP3A, YY1, TNNI1, TENT5A, ACVR2A, REEP3, GALNS, TRAM1, NDUFS4, CBX3, AIFM1, PTPRF, TOX4, EVA1A, UIMC1, MRPL30, PTK2, MEF2A, CYB5A, UBE2G1, G3BP2, TNC, SERPINH1, LUC7L3, STRAP, HSP90AA1, LYPLA1, DNASE1L1, UBA3, CA3, ANTXR1, CPSF2, ATP1A1, NPEPL1, PNISR, SYNCRIP, TSPAN2, CD81, RPS6KA5, ZC3H14, PACSIN3, PTK7, NME1-NME2, ACVR1, XPO7, CLDN11, SLC2A4, SCAP, TRAPPC9, MEST, CALM1, RPA1, HS2ST1, CDCA7, ENTREP3, ST7, MITD1, EMP1, QPCT, TEX30, GEM, LTA4H, NDRG2, HSDL2, TMEM50B, CLASP1, COPZ1, KANK1, GMPR2, NSG1, AFP, PGAM2, SELENON, GMNN, SBNO1, SLC38A2, SETD3, NDUFB7, PRDX6, CRK, JMJD6, RDX, MOXD1, MUSTN1, PDIA4, MLF1, TPM3, RIMS2, RASGEF1A, EPB41, CRY1, NDUFB6, COL11A1, NTN1, BICC1, MAU2, ZNF655, CNMD, CYTH2, VLDLR, KHNYN, DESI2, CCT3, NANOS1, USP7, TSPO, HIC2, ADK, SCARF2, C6orf120, PSMD12, ACADS, NUP93, CDO1, TMEM14A, LDHB, YWHAE, USP5, AMPD1, GDI1, ATP11A, DNA2, FOXO1, AKAP12, GINS1, TMEM63B, GZF1, MCM3, CSRP2, ITGA5, EFNA4, MRPS9, PPID, RPSA, ANO10, SMAP1, AMBP, PGRMC1, COL5A3, SETX, LRFN5, DCP1A, ALDH9A1, RNF207, ARAF, COL21A1, BIN1, VMA21, RHOB, MYL11, FAM3A, FAM114A1, ING2, CD36, AGPAT2, KLHL7, SGPL1, RAB8B, THAP3, COPS4, DAP, INPPL1, XPO1, MAPRE3, SEC31B, SGCD, SKIC8, PRDX5, FKBP14, ARHGAP11A, RGS3, ADGRA3, JAML, FBN2, HSP90AB1, RPF1, MYBL2, MLLT11, TSPYL1, GRN, ERI3, PSMB7, CLN5, NARF, ENG, ST3GAL4, SEMA6D, TBC1D7, SLC25A6, MAPK6, EPYC, TMEM203, DNAJC15, LYSET, IDH3B, TSPAN31, EXOSC1, HOXC4, PDRG1, EVA1B, PAIP1, PSMD2, FLRT2, BRD2, BCL9, FOXRED1, TM9SF3, ARMH4, RRAGD, JCHAIN, DDR1, HAS2, ATMIN, SWI5, NELFCD, RALB, TCEA1, PFKL, NCKIPSD, UBE2S, UBE2W, YAE1, MPZL2, CDH13, GNB5, DBP, RNASEK, PI16, DECR2, RPRD1A, EFEMP2, CHCHD10, XPO5, MRPS18C, ODF2L, GLMN, NUS1, ARL2BP, DPY19L4, FMNL3, HEY2, MAPRE1, CEP192, EIF1B, ABHD11, GPI, WDHD1, BNIP3L, PTGS1, TSPAN7, NAPRT, CDK4, ANK3, PAGR1, IFT80, HSPA14, SRP72, TSC22D1, PABPC4, SLC25A4, SMPX, SMN1, PLN, MRPL43, MLLT3, ASNS, ETFA, HFM1, UBFD1, DOCK9, RNF114, CDC42BPA, SEC13, BIRC3, GDI2, EIF2S2, MED31, OAZ1, NFKBIB, HSF2, LSMEM2, FITM1, XIRP2, ANGPTL2, FHL3, KIFBP, PSMA2, SAT1, CERS2, LIMA1, NAPA, FIS1, CD59, OXNAD1, CLDND1, YWHAH, MARCKS, NDUFAB1, CMTM7, CDKN1A, COX4I1, CDC42EP4, EIF4E2, CALCOCO2, PCBP1, ATF4, ITGA2B, ERGIC1, DMXL2, DBF4, DSCAM, RNPC3, KCNAB1, FEZ1, CDC25B, TADA2A, MTDH, TUFT1, CFB, C11orf58, EZR, SEC23B, SERHL2, RBM19, TM9SF1, PACSIN2, RGS5, ANXA7, FASTKD4, AARSD1, PPP2R1B, ASPH, BCAS2, GCN1, CNTN1, NCLN, CAPN3, RDH11, CSRP1, DES, ERP29, OXSR1, GRK2, MYH2, COG8, C1GALT1C1, PGM3, APH1A, DCTN6, SLC6A12, UBR5, FYN, DYNLT3, CLOCK, APEH, SEC61A1, MLX, PDLIM3, TCEAL2, PRPF39, TBC1D10A, PTCD2, RRM2, RAMP1, RPL22, PRPF40A, GAS2L3, MTUS2, NOL10, SSR3, CLU, SDC2, RYR3, MAP1LC3B, KDR, DCAF13, TLK1, KHDRBS1, PJA1, ANAPC13, TCEA3, COPS8, PTX3, IFT122, WDR3, MEAF6, INA, NEFL, ZNF207, BTAF1, SPATS2L, GADD45G, CCDC34, B4GALT1, HMOX1, VAPB, SUMO2, CAPRIN1, RANBP9, MYF5, IGFBP2, PSMC3, RYR1, UBE2C, MYH7, HADHA, MAP1A, PAOX, TXN2, STK3, ITGB1, GSKIP, MYOM1, CASQ1, HSPB8, CD99, ANXA4, CAPN10, DCN, MYL1, GYG1, CNDP2, NCAPH, ATP1B1, PTP4A3, PRMT5, DDX1, PISD, PRRC2A, TRIM13, SLC44A1, MAN1A1, IRF1, DNAJC24, TXNDC9, BASP1, PSMG2, NTAQ1, STAT2, IGFBP6, ARL8B, GYS1, HNRNPDL, MARK1, HNRNPC, PITPNB, BLOC1S1, SQLE, SMAP2, VAT1, PARN, RMDN3, SFT2D1, ATAD1, PLEKHA8, MRPL53, NUDT14, DKK3, SLC67A1, HMGA1, ELAVL4, RFLNA, BAMBI, TERF2IP, DERL2, ID1, JPT1, UQCC4, EIF1AX, SSBP4, TUBB2A, HABP4, FADS1, CHSY1, RAB18, ATP6V1H, HACD1, NAP1L1, KLHL20, UQCRFS1, PLIN3, LIMS2, TYMS, PCOLCE2, NUP50, ANKRD1, TCFL5, POT1, FXR1, DDX21, CD34, HECTD1, RNASEH2C, MTARC2, PIMREG, PDHB, EIF4B, REXO2, CLCN3, MORF4L2, ATP5IF1, SH3GL1, RCHY1, ISM1, TTF2, MATR3, C1orf198, COL6A1, LMAN2L, LRRC75B, TGFB2, MAFB, GRSF1, RAP1GDS1, RBP5, ATP5F1A, MAPKBP1, NFATC4, SF3B4, DIPK1A, MTHFD1L, WDR41, ZNF644, NAE1, PDGFRL, MAP4K4, ATP11C, PAPSS2, NNAT, FLNC, RALA, SMDT1, HJV, HDAC2, RNF20, TMEM106C, MEX3C, ACTR6, ALKBH5, MARCKSL1, CNN1, DUSP6, SMAD4, CCDC51, TMED10, KIAA1143, NONO, CDK10, PDCL, TSPAN12, TGFBI, PAICS, SLC39A7, TMEM68, SLC61A1, ZSCAN21, TGM2, PINK1, CHMP5, CDC37L1, SLC25A24, CLTC, EGF, FASN, PTTG1, NSFL1C, ID2, MAGI3, PBX3, SLC20A1, HEXB, ARG2, C1QBP, PPP2R1A, KDELR2, NIBAN2, RNF170, APOO, CASP6, RIDA, SNTB1, ACACB, HMG20A, FHL1, HIRA, NCOR2, NLGN3, FABP3, ZNF34, DIRAS3, VPS28, PREP, CMAS, MRPS6, ETS2, SRC, EP300, CEP78, CRIP2, ATP1A2, FBXL2, TLE1, STIP1, PRELID1, TRA2A, PDGFRB, CBX5, UCHL1, MAFG, ADNP, LMCD1, VDAC1, CUEDC2, CTNNBIP1, TEAD4, ENO2, PDXDC1, SPCS2, HNRNPLL, SMTNL2, DHX15, GOLPH3, CCT7, RPN2, NAP1L3, STAB1, DARS1, DYNC1I2, BMPR1B, GPC4, MTMR7, LRRC57, PPP6C, HSPB2, TRAK1, EPHX1, PTGR3, PAFAH1B1, BACC1, CXCL13, SPIN1, SLC1A1, SCG3, UGP2, RWDD1, HNRNPH3, MCL1, MBD4, DZIP1, SOAT1, LUM, PNP, PI4KA, ADCK5, PTBP2, VPS4B, ITSN1, RAMP2, ARL6IP5, PDPK1, NIBAN1, LRRC17, AZIN1, GOLGB1, CEBPD, FBXL4, ITM2B, P3H4, EPHA4, VCAM1, ASB9, PTBP1, BAG2, CIPC, PDK2, UBE3A, MMP2, PICALM, HYAL2, NUP85, ADSL, USP14, ENPP1, TAX1BP1, P3H3, RPP30, RBM5, GAP43, MB, PRPF38B, CCM2, C1orf35, DLL4, ITPRID2, PLXND1, GPX1, MGP, ACSL4, MAPK9, ALDH18A1, SNUPN, ACADM, PALM, POLR1D, HSPA1A, NOTCH2, SCYL3, DTWD1, SLC38A10, SEC23A, RCN2, PRMT1, SDHD, CS, JUN, CCDC90B, HSPH1, MAZ, MPPED2, GDE1, APP, GNB2, NSMCE4A, H2AZ1, DDIT4, HIGD2A, HSPB7, ACO2, EDNRA, IDH3A, HNRNPK, GUSB, PDLIM7, ABCB7, SVBP, RSRC1, APOE, CNOT7, TMEM98, NDUFB9, SAR1B, SART3, SFRP4, AFF3, AP3M1, CHRAC1, RPL14, MRPL33, CALCB, ADSS2, ARHGAP18, ELP1, TNMD, SDF2, MLF2, STRADB, ENO3, TPBG, RCSD1, OGN, ERP44, MRPL1, TMEM219, TBK1, CSNK1G2, PPM1A, GTF2I, CRYAB, MRPS35, FGD1, SEC24C, INTS11, PFDN1, TXNL4A, NUF2, HSPB6, PLCL2, B4GALT4, PAFAH1B3, ACADL, CPSF1, SGPP1, PGD, TMEM59, ADAM10, PAN2, SMARCA2, RFTN2, FAM234B, ZNF516, SNX17, PTH, PTDSS1, IGSF1, BAG3, IBSP, ACIN1, ACTN2, HSPE1, ATP6V1B2, THBS1, ETFB, SPTSSA, LSG1, BMP4, NUTF2, IFRD1, NUB1, HSPA5, FCGRT, PDLIM5, TSC22D2, RABGGTB, RAB3A, JUP, RPLP0, ASB2, SIPA1L2, ING4, EIF2A, RARG, RPUSD3, PARP16, TOB1, CENPT, PBX2, IPO11, ACTN1, LAMP1, SELENBP1, BMS1, LOXL1, UBE2R2, BLZF1, TAF5, COA3, WDR45, EIF1AY, NDUFA10, HYI, FZD1, ANXA1, TUBE1, ETV1, SLC35B2, NSD1, HMGN2, FZD5, COL12A1, SLC22A15, ANKRD37, HSPB1, RPL27A, VDAC3, G3BP1, STAG2, SETD5, SKA2, CHTOP, TMED2, MFAP1, EDEM1, NRBF2, UCP2, CDC37, MYBPH, IL3RA, WDR48, TNFAIP6, STX12, KIAA1191, C9orf72, RBM34, DNTTIP2, PRPH, ARHGAP29, NCSTN, CTSC, PABPC1, CYP51A1, FXYD6, ASPSCR1, PBRM1, BKGD, MMP14, CAV1, NCK1, FMO1, ITIH5, SYPL1, LAT2, SNRPD1, NUDC, SLC25A1, DCAF6, SLC25A36, WDR44, FUCA2, GTF2A2, ADAMTS12, ARPC1B, SRSF1, CLK1, EIF3A, SELENOP, CRISPLD1, CDC40, SELENOK, RAB23, MVP, RXRG, FHOD1, MED27, RLN2, CRISPLD2, CHRNA1, SLC22A17, ABRA, NDUFC2, RAI14, HSBP1, BTG1, TMEM127, MEF2C, TPM2, NAA20, HGS, DNTTIP1, UBL7, DPYSL3, RRAGC, ISLR, WDR18, RAD23B, HNRNPUL1, HOXA10, ZNF322, CAV2, ATAD2, SLN, CORO1C, ALYREF, PRKAG2, LPAR1, EXOC3L1, FKBP10, SULF2, SLC4A2, SERPINA1, IFT57, LMBR1, MRPL12, TRPM7, NDN, QDPR, GBF1, IMPACT, SLC2A4RG, FEM1C, RPP40, PDCD2, MESD, EEF1AKMT1, MTMR6, EIF3E, SAP30, SNRPC, TOP2A, STMN1, STARD7, EIF4EBP1, CD320, TMED7, ACLY, ANAPC16, ZFP36L1, ISCU, GCK, IGF2BP2, TES, OLFML3, SFRP1, DDOST, MRPL52, PLEKHG3, HDDC3, CLEC3B, HSPA13, ZFAND5, PXDN, PFDN5, SERPING1, ST8SIA4, CCAR1, STOM, PRKD1, TTK, RAB5IF, FNDC3B, PEBP1, STK16, NFKBIA, OTUB1, NT5E, PTGES, BPNT1, NDUFS8, LIMD2, CCT6A, ZW10, GATC, OXCT1, MFF, TXN, PLAAT1, SPTBN1, TUBA4A, GANAB, HOGA1, TSLIG1, CDK19, KHDRBS3, PFKM, PPP1R3C, WLS, GINS3, PPM1F, HSP90B1, MTURN, ODC1, RPL36, NET1, CD83, NDUFS2, SSB, EWSR1, FGL2, PLOD2, S100B, FIRRM, CCNI, PTPRK, IREB2, MYOZ1, PIK3R3, BAP1, NUSAP1, GUCD1, TTC14, GPC6, PPP2CA, MYLK, PLA2G7, DNAJC14, EMC3, CXCL12, FANCD2, GMPR, MARVELD1, BTBD3, SRSF3, SHC1, TTN, BCL11A, GSTM3, GHR, ATP2A2, UBA5, RAD54L, KATNA1, CAPN2, KIFAP3, SNX3, STEAP1, SLC39A1, RTN4, PFDN4, RFC4, CHKB, MSRB3, TRAPPC3, TRIM54, KERA, RARS1, DLST, VPS26B, RIOK3, YWHAZ, COL8A1, CCT4, SERP1, LAMP2, TNFRSF12A, ANXA11, ZNF7, PDCD6IP, CRTAC1, DNAJA4, PEX19, PMM1, STRA6, RAB21, HSD17B4, CSPP1, EIF4H, TMEM44, RPUSD1, C6orf62, UBXN4, PTPRR, RIMKLB, CD164, PURA, PPFIA2, BLMH, MRPL45, MLEC, CKM, ELAVL2, PSIP1, MACROH2A2, PECR, RACK1, EMC9, BUD23, GNL3, TPD52, NUDT2, MAN1B1, RRP36, RELA, CYBA, CFH, UBQLN4, C2CD5, GPX4, TBC1D23, S100A11, MYH7B, TXNIP, CRCP, PTRH2, CKS1B, E2F1, FN1, TDP2, ACBD3, HPS5, PTGR2, BPHL, MCM4, PLAT, FGF11, CRBN, FKBP9, PSMD4, SCUBE3, TCP11L1, RNASEH2B, SNTA1, PMEPA1, TPRKB, CD200, ATP5F1B, SPARC, PLCD4, EIF3I, ITGA9, TMEM184C, CACNG1, MAGED1, SRPRA, RPN1, PCCB, STAT3, ALG10B, ARF4, SEMA6C, TMPRSS11F, HYPK, BACH2, ALDH1B1, ARPC3, NCOA2, SLC12A4, ESD, U2AF1, HSPB3, RIOK2, SRPRB, HSD17B12, ARMH3, PGK1, ORC1, INPP5F, CKAP4, EIF4G2, LAMB1, FRMD4B, SMC5, SLC15A2, SLC25A5, PFDN2, CXCL14, ALKBH7, CIZ1, PIGK, RAB2B, COL5A2, CDC42BPB, GPC3, NCAPG2, UTP18, TRO, PKIA, PAPOLA, ESYT2, RGS2, FCHSD2, TOX, SGCE, HOXD3, ABCG2, LDHA, ATP6AP2, PTGES3, WASHC5, NOP53, ANKRD28, GSTT1, EIF2S3, DEK, XPA, FDFT1, NRAP, CASK, ATG4C, RHEB, CFL2, PGP, PTPN23, DCAF10, COA5, CNRIP1, TCF7L2, COPB1, FKBP7, TYK2, TGFB3, NR3C1, C1QB, RB1CC1, SF3B1, AK3, SMC4, PRKRA, MRM2, CPE, HNMT, RPS6KA3, ARGLU1, NOL7, AP3B1, PLEKHA1, KIFC1, APCDD1, PDZD11, PPME1, TMEM179B, LGI3, AOC3, TFEB, GLS, ITGB5, PRPF3, CUL4A, DCTN1, XBP1, SELENOW, FUT8, STAT5B, ATP6V1G1, SGSH, MXI1, TLE5, RNPS1, GPHN, ASAP1, DNMT1, SH3GLB2, VWA5A, SNF8, TNNT1, HIF1A, AK1, BRD3, CHD3, MLH1, CRKL, PIK3C3, CCDC3, CCDC124, LXN, TPT1, CCPG1, KGD4, DSTN, FOS, COQ8A, ACAD8, KXD1, SIX1, ATPAF1, CDC20, RRBP1, RAD51D, SH3GL3, RCOR1, LAMTOR3, ORMDL1, IDH1, ORC4, CPSF3, FSD2, NSF, TRIP12, ALG2, PLAU, ANXA2, SON, AMN1, LEPROT, SF3B2, NDUFV2, VGLL4, WWP2, FERMT2, UBE2J2
